Gene lists read by software from the paper's tables and supplementary files (Rummagene). Names were converted to human gene symbols, whatever the organism studied; row order is not kept.

Genes (13): ATF4, BCL6, BCL6B, ELK1, FOS, FOSL2, JUN, JUNB, JUND, MAX, MYC, NFATC1, NFATC3
Column: genes-13-00211.nxml--Transcription_Factor
Caption: TLR-associated in the KEGG database. All transcription factors fulfilling both criteria are listed in **Table 1**  Transcription factors that (i) are subject to influence by TLR signaling pathways and (ii) are capable of interacting with the promoter region of miRNAs altered after TLR stimulation as identified using the databases GeneCards v5.7 and KEGG. “+” indicates that the transcription factor binds the transcription factor binding site of the miRNA; “−” indicates non-bindingATF4BCL6BCL6BELK1FOSFOSL2JUNJUNBJUNDMAXMYCNFATC1NFATC3

Paper: PMC8871789
